Paper: PMC4070012
Gene lists read by software from the paper's tables and supplementary files (Rummagene). Names were converted to human gene symbols, whatever the organism studied; row order is not kept.

Column: v1.xml-Table_1-Locus
Genes (30): ADAMTS9, BCL11A, THADA, NOTCH2, KLF14, HHEX, PRC1, WFS1, DUSP9, HMGA2, MTNR1B, ZFAND6, JAZF1, FTO, TLE4, ADCY5, ZBED3, CDKAL1, IGF2BP2, SLC30A8, HNF1B, PROX1, GCKR, ARAP1, TCF7L2, PPARG, KCNQ1, GCK, IRS1, TP53INP1
